Paper: PMC4841227
Gene lists read by software from the paper's tables and supplementary files (Rummagene). Names were converted to human gene symbols, whatever the organism studied; row order is not kept.

Column: peerj-04-1957-s008.xlsx-Sheet1-Unnamed_2
Caption: a selection of the most differentially expressed genes; the full list is available as **Table S1**  Differential expression analysis from BMPR1A-biased and BMPR1B-biased BMP2 signalling in the TCGA sarcoma dataset  Click here for additional data file
Genes (880): WDFY2 TAP2 TOMM22 POLA2 LAMC3 BCAR3 SNU13 PDE8B PUS1 ATP5MC1 MRPL27 TRPM2 UQCC2 NDUFA6 SNRPD2 DOK6 FBLN5 RPL10 SHKBP1 ZFP90 RABAC1 RPUSD1 NUDT5 CCDC137 GSDMA PDCD1 RBIS INO80D LRP5 RNH1 MRPS12 SLC2A5 RNF149 TGFB1 GAPDH SH3RF3 ATP5MG ORMDL2 COPRS GTF3A NCEH1 MRPL47 FADD ABHD12 PTPN7 PPM1D SRM CREBBP TXNDC17 NDUFA2 MICU3 EIF5A PTPRS MECR UBE2F ZNF674 YWHAE AKR7A2 ZNF430 DAGLB B3GALNT1 MDM2 ROR1 PSMC3 OR1L8 CCNB1 BNIP1 MRPS24 SLC25A1 AIM2 NUDT22 LAMA2 TSSC4 RCOR1 EIF5AL1 COA6 TRMU BANF1 ARHGAP22 MRPL22 HES6 HAPSTR1 DESI1 UQCRQ PLSCR4 THOP1 GATD1 NR2C2 GPR153 ZNF578 PORCN PRELID1 DRAP1 FAT4 EIF4EBP1 APP EMP3 MRPL40 KLHL28 RBKS PTTG2 RPSA2 APIP SPI1 ADH6 UQCRH PKM HSCB DNAJC7 ARHGEF9 NFU1 PTPN6 KCTD1 LRRC23 PSMB6 PSMD13 IFI30 CARS1 PDZD8 PARK7 ZNF540 FGF16 ZNF292 NME1 EBP VAMP5 EDA2R POLR2J TMEM120A CDC50A GCAT MTMR9 MPP1 CLCN5 ZNF668 CLIC1 EIF2AK3 TMUB1 VEGFC EFCC1 PFDN6 ISG15 G6PD PSMA1 GEMIN6 ADSL EDA TLCD1 SLC12A4 RPL35 HYPK MCTS1 EXOSC5 ZNF737 RGS19 CD300LF PDCD2 SNRPC PPP1R13B STIP1 SRP19 IGSF6 NDUFA1 ZFP3 TOMM40 VBP1 HRAS IGLL1 POP7 ZNF79 NME2 XRCC6 WWC1 ATP5F1E WNT7B SLC50A1 TBCA CDK7 CAPN2 HAGHL ELOVL1 KSR1 DHRS2 ZNF501 UBE2L6 APOBEC3B FRMD3 SDHB RPL27 NDUFAF1 WDFY3 TRAPPC11 ATP5F1C SLC35A1 ARHGDIA BID CYB561A3 PSMA4 RPL14 ETFB SLC66A1 LOC728392 PRPF31 EIF3B ZNF91 HAUS1 BOLA3 DDT HGS MRPS28 KIDINS220 ACTL8 SPON1 NUDC CD180 ATAD3A IDH3G NR4A2 MRPL10 RBSN ATOX1 ESRRA QPCTL DOK2 ZNF431 NOMO2 EIF3I DAAM2 UXT AMDHD2 RANGAP1 GUCA2A CATSPER1 DCP1A TUBB4B PSMB1 DNAJC27 LAMTOR1 KPNA2 BMPR2 FHOD1 GLRX RIPK2 SLC35E4 UBE2S MAGOH CD82 COX5B HINT1 ZFPL1 MRPL11 SSNA1 TPMT EIF4EBP2 HMBS MTA2 ATP5ME ELOB WFIKKN2 PPP1R14B ASPA NLRC4 POLD4 UQCR10 PRMT1 EFHD2 GNPNAT1 ELF2 NDUFA12 F7 DPM2 SLC12A8 CKS2 DNTTIP1 POLR2L FTSJ1 ATP6V1F MRPL17 ADD1 TSC22D1 ZNF844 PPIA COMMD9 THAP9 RHOG PTRH2 SLFNL1 PTPMT1 TIMM50 SCLY ZNF429 TRMT112 RPUSD3 RPP40 TRUB2 COX5A GSDME ENDOG HDDC3 HINT3 KLHL15 MRPL12 NUDT1 VEPH1 TREML1 PLEKHH2 LPXN PRDX5 UQCRB KIAA1328 MRPL24 ZNF626 TIMCC MATN1 IRF7 KAT6B ZNF263 ZNF510 OLA1 AMPD3 IGF1 DYNC1LI2 LRFN4 KLF16 CASP12 ANXA2R BUD31 LACTB2 ZMAT5 WDR74 CHIT1 TIMM8A PDXP ADAP2 MDH2 STOML2 LAS1L OXA1L YAP1 RPS6KB2 SIGLEC9 ALKBH3 ZNF727 HSPE1 STYXL1 PTGES2 RPL26L1 PTPDC1 IMP4 L3MBTL3 PPIF MRPS15 NDUFV1 SSBP1 SMCO1 ENO1 ZNF675 PGLS APOO ARID4A DOK3 EEF1E1 TYROBP TALDO1 PSMC2 MRPS34 AURKAIP1 IFNB1 PEDS1 IFRD2 RUVBL2 SUFU EIF3F FMNL1 BRMS1 FOSL1 IFIT1B CYC1 EIF2S2 ARRDC3 MRPS5 NDUFB10 AGAP5 TUBA1C ALG3 HELQ POPDC3 TXN CNNM2 RAC2 PDGFD PIK3CD SVEP1 CALHM6 SLC38A5 ARID1B GPN2 CCDC85B DTD1 PCYT2 MACROD1 DNAJC15 SMG9 RPLP2 SETBP1 SCYL3 INPP5A CD44 MRPL51 TMEM14B PSMA5 C1GALT1 C20orf141 ZNHIT1 HK2 PHF5A ADRM1 MAGOHB SART1 RPS16 CCL28 PIN4 PRPF19 UBXN1 REV3L PLGRKT FIS1 HCST RNASEL TSPAN17 C10orf105 TOR1AIP1 UQCRHL LAT2 SLX1B ACER1 ZNF711 GPI SPATA24 DUSP16 DUS1L PES1 CAPN7 TXLNB SH3BGRL3 VSTM4 ELOC MRPL54 COX7C BCAP31 ARPC3 MYPOP DRG1 KMO TRPT1 TIMM10 NDUFA8 PLAC9 ZXDC NDUFV2 MAPK8IP3 PSMD4 TNFRSF12A CLDN14 NOP10 MRPL41 CTSD PHB1 CHMP2A ARPC1A SLC67A1 RPSA ZSCAN31 ARF3 PPP1CA ZBED3 UCHL3 RPA3 VMA21 PLAAT3 BRMS1L CLPB ATP5MF FAM8A1 PSMB2 GPS1 CYTH4 FERMT3 CDK4 HPRT1 ANXA2 SCCPDH OAS2 TMEM69 IGF2 COLGALT2 CYCS SLIRP PSMD14 FHIP2A MRPL21 RUVBL1 RAB1B SLC25A39 ANKRD39 SPARCL1 UTP14A CMYA5 NOL7 IFTAP PC TMEM50A SP3 SELENOH MIF IKBKG CD68 ZNF486 ATP5PD IFI27L1 MRTO4 ABCE1 BOLA2 TRIP4 TPI1 PTDSS2 PTGFRN GFPT2 ZBTB8A HDX BAK1 PGP NDUFB3 METTL26 ARFIP2 PSMB9 MYH10 ZP3 RBX1 RPS5 LSM12 FAM3A ALDOA EPCIP SPRY1 SMYD3 CSTB RIN1 RRAS2 DNAAF4 CCDC9 GATB CTTN DDTL PPP4R3B ATXN1L SIRT7 SNRPG NAV3 MTIF2 PSMG4 SLC25A19 TMEM134 TACO1 ZNF407 LRP6 STOX2 ACTG1 ZDHHC24 PUSL1 GSTK1 PLAUR ZNF713 SYCE1L SRL OTUB1 EIF3M EGR1 TSC22D2 SIGLEC1 SURF2 DHH DEDD2 FCGR1A ZNF532 ASCC1 CSTF2T PNP PSMD2 HMGCL OAZ1 ACAA1 GIP PSMC5 RPL28 SNRPA ST6GALNAC3 NAALADL2 PPIAL4C LRIG2 FAU EFTUD2 GPX1 REEP5 BCL3 CHST3 FH PAM16 ALG8 SAAL1 TAF10 COASY NAA38 ZNF704 YIF1B ZNF708 VAV1 PKD2 RNF181 RAB33B KCNJ5 YIF1A MIX23 ANTKMT PPP1R7 ZNRD2 PRDX1 ZC2HC1B SGMS1 COA1 SLC52A2 MBTPS1 MRPL23 TRIM65 NDUFS8 PSMB3 POLR2I ZNF253 ANAPC11 S100A6 ZFTA ATP5MC2 S100A10 SOBP VDAC1 ZNF268 RPS13 GNGT2 TMEM223 AIMP2 LGALSL NOP16 MRPS23 MICOS13 SLC25A10 TREM2 PDZD11 COPS6 TBC1D22A CETN2 FIBP COA4 SH3BGRL2 POLR2F SON CBFA2T2 MICOS10 SLC25A5 ANKRD17 GALM IRAK1 NIT2 PHLDA2 LRRK2 KRABD5 ACAN RCC1 SPATA18 HK3 CCNI GEMIN7 BRI3 COX14 TMEM198 COX7B RRP7A BMPR1A PIERCE1 BUD23 CRTAM EFS PDAP1 WDR54 CTDSP2 KRABD2 ATP5PF FAM13C ACOT13 FASTKD4 PPP1R35 NCOA1 PTK7 CFL1 STX1A LTO1 HSD3B7 FRS2 PRICKLE4 POMP CLASP1 PLIN3 PXDN LAPTM5 TAP1 TMEM141 RBMS3 ADCY3 LDHA RRAGB FPR3 IRF1 NT5C2 ADM SPR ZRANB1 FKBP2 MCRIP2 NDUFAF2 ZNF543 NSDHL ZNF548 MALSU1 TMEM138 PSMD8 CLN6 MPV17 MFSD2A EIF6 ATP5MC3 FANCC TMEM126A RPL36A HIGD2A AIFM1 NAA20 XTBD1 UTRN RARS1 NFIX CCDC186 UBL4A DKC1 PA2G4 NHP2 RNF114 NUP37 GAR1 SNF8 ELN PRKAG1 COMMD4 PSMG3 RPL27A PRR13 CCDC86 MSR1 SIGLEC7 UROS SCARA3 PFN1 TMEM42 DTYMK LTBP3 CMC1 GAP43 AP2S1 UNC93B1 OR10H2 KMT2C FAH DNAJC4 THAP3 HTATIP2 GTF2F2 FAHD2A JAM2 EIF3D CD101 TRAPPC6B APOC1 TICAM2 APOE ZC3H12B YTHDC1 RHOU TRAPPC4 CHD6 SPA17 PSMD12 SCARB2 EPC1 PPM1G TPRKB BMPR1B NR1H2 CFAP92 COX6A1 LRRC45 MLX TFB1M POLR3K CCR1 SIK3 ZNF506 EDEM2 DPY30 TAF9 UCP2 MMRN1 CENPM ZNF37A FAM50A SYK NUDT8 RALGAPA1 PLEKHA1 S100A16 PSMB8 RNF152 PSMB7 CCNG2 LPCAT4 PSME2 ASCC2 ABHD11 CAPNS1 MRPS30 C1QC ASH1L CENPC ZFP37 LILRB4 PARP12 UBE2M MEX3C MRPL58 CARD19 ATP9B EIF3K ZNF317 BAALC VEGFB GAB1 PHF2 CDC42BPA KANSL1L ZSCAN18 PTPRJ TUFM UQCC3 SIRT1 S100A3 TOLLIP GHR EMG1 COX8A ARHGEF1 EDARADD CAV1 MTFP1 RPS19BP1 EMC9 RGS10 PBDC1 ZNF836 MTUS1 BTG2 DCHS1 CD53 FBXO21

Column: peerj-04-1957-s009.xlsx-Sheet1-Unnamed_2; peerj-04-1957-s009.xlsx-Sheet2-gene_name
Caption: majority (1,061) of which were down-regulated (Fig. 4C); the full list is available as **Table S2**  Differential expression analysis from BMPR1A-biased and BMPR1B-biased BMP2 signalling in dedifferentiated liposarcomas  Click here for additional data file
Genes (1237): CERKL HOXB4 MTX1 GCHFR U2AF1L4 HPCAL4 PUS10 TOP3B CYBRD1 TCAF2 IL18RAP GSTM4 RPAIN EML1 DHRS4 TNFRSF6B ZNF692 CRIM1 RALGAPA2 KASH5 SF3B6 MRPS18B SLC9A5 HSPBAP1 MUTYH ADAM9 TOMM20L CAMTA1 RGS14 RBM5 DUSP11 RHBDD3 NELFE NCAPG2 FRG1 FAM193B LIFR ZNF513 DDT PYCR2 C1QTNF12 BPGM CYTIP HSD17B8 RWDD3 TXNL4B ACTMAP SPMIP5 INSIG1 PLCB1 DCAF7 VMP1 SLC25A14 EFNB1 GABPA TRIM17 ADSS1 SUPT3H CXCR4 CHRNA10 TMEM51 RASSF1 ARMC12 ZNF485 NPM3 PATL2 CEP41 WWP1 RUFY4 HSPA12A PFDN6 INTS11 DHRS12 TRIR ALS2CL RTCA TMEM9B DHRS4L2 TMEM127 MCU MEA1 POFUT1 TMEM237 SP100 CDC27 CASP9 IL17RE RPL21 ALG12 GBA2 PAFAH1B1 CARD16 MRPL23 WBP1 STING1 INSL3 ZBTB25 SPATA6L PRR5 B3GAT1 CBX4 UFSP2 CYP1A1 CAMKMT NFU1 LRRC8D OSMR CPT1B RGS1 ERCC8 CHRDL1 HACD3 FLOT1 PTPMT1 LMBR1L PPM1G ZNF579 SLC25A35 AKNA PHYKPL KIF1C PAAF1 CCHCR1 ACP7 EWSR1 PHF1 ZAP70 SUPT7L RTL8A TRMT6 DNAJC5 ISCU POLR2H D2HGDH ARHGEF33 TNFSF9 CHKB CPD SHISAL2A ISY1 TAS1R1 PEDS1-UBE2V1 ZNF830 ASXL1 SH2B1 NFIL3 HOXB5 POLR1C WDR27 PSME1 BTN3A1 LGALSL NDRG3 TNPO3 PSPC1 WNK1 OXER1 SERINC4 H2AZ2 YWHAG CLOCK SAP30 PANX2 PIK3C2G SRSF5 EXOC3L4 KRTAP5-1 C11orf71 KHDC1 SLC35B4 DNAJC17 TEPSIN CSNK2B TSLIG3B SIGIRR HSDL2 ZNF691 TRIM46 ITPKC AGAP4 PPIP5K1 SLC45A1 SRXN1 RHOT2 CAPN10 RPL11 HAAO NDE1 CCDC184 COX7C VKORC1L1 MAVS PIEZO2 SIK1 TSEN54 ZNG1B METTL17 CBX8 PREP ANKRD37 PANK1 PGS1 CLDND1 ZNF239 SLCO4A1 TOMM20 PAX9 CDH23 NTPCR SF3B1 GTF2B B3GAT3 AAAS HOXB2 SRSF2 ACYP1 SGMS2 ACLY WASHC2C UBE2E2 RYR1 TIRAP CD7 C1orf35 CDK11A GMEB2 ZNG1F ARL14EP PIDD1 UHMK1 UBALD1 TMEM71 TRIM38 ASPSCR1 NUDC TIA1 LSM6 ESR2 SEC23B BEST4 TTC39A AZGP1 LTB4R HSCB HMGCR IGDCC3 LCN10 HEPHL1 PPP1R3D PAQR6 ARHGAP31 LY6G5B NPHS1 DUS1L SMURF1 ANKMY1 PVRIG PTPN12 FAAH SNRNP27 VPS50 LHFPL2 SLC25A28 CFAP77 ADPRS GLI3 PRKAA1 MAN2C1 DAB2 NUDT3 EEF1D ANKK1 RERE DYNLT2 RPS20 GPR55 MAP3K9 NSF TCIRG1 C9orf78 SLC35D2 RAB22A FIGN TMEM234 PLAAT5 ABHD16A DLX3 PRSS27 SLC24A3 TMEM134 PICK1 STAMBPL1 CDCP2 APOBEC3F MSH5 GTSF1L PCNX1 DGUOK CASP3 MCMBP CLK2 ASPDH TIAM1 NKX2-5 SLC12A2 MAMLD1 MAGEF1 RBMX PBDC1 EMG1 CUTA TNFRSF14 MRPS22 LUC7L PITHD1 CNPY3 POLM HAP1 TAMALIN NSMCE4A HOMER2 EFS GPR176 RAC2 CHRD STAU1 ZNF800 FBXL5 WFDC13 SP110 DECR2 RASSF7 CLNS1A CSNK1G3 ZNF688 UPF3B CYP2D7 KIAA2013 RFX3 CLYBL DNAJC8 GPANK1 DEF6 IPO8 RNF112 KIF16B RPL22L1 JAML COA5 MPG CD69 SELENOH SLC17A5 AXIN1 PRR12 TMEM186 ANKIB1 PSMG4 PRR3 GNMT CCDC24 PSMB5 ZNF408 ACKR3 SNX29 GALM IGFBP5 COLGALT1 TRAPPC1 TAF11 SFI1 ZFR POMGNT1 TMEM219 RBM6 KAT8 TMEM80 SLC66A1 SELENOK PPP1R8 SPTBN5 IL17C ZNF784 EXOC4 INPP5J ZBTB48 RHEBL1 RNF31 MYO1A PLEKHN1 DNTTIP2 WDR6 TRIM24 CXXC1 R3HCC1L SECTM1 GNA11 BZW1 NFKBIL1 NAP1L1 OXCT2 FLCN RAI14 E4F1 PITPNA MYBPC2 NAB1 RRP8 GJD4 PEX19 ALG2 FAAP20 LRP3 TRNAU1AP C19orf38 ABCC2 DMXL1 GPATCH3 FBXO10 INHBC GEMIN6 NIBAN3 FAM120A INPP5F TMEM42 SUPT20H RPL17 ENOSF1 CCDC159 MARK1 NRP1 CHMP4C NMT2 FBRS CRYBA2 SUMO4 EIF2B2 GPR137 GRIPAP1 ZNF32 BRICD5 RSRP1 GSDMD ATG16L2 CLK4 CSKMT KIFC2 CLEC2B NCOA5 CD6 MYL6B TPGS2 C18orf21 ZFYVE19 ZNF276 RAB33A TMEM126B ATP2B4 SRARP LCN12 DAGLA APOM SMIM3 KLRC2 ATRAID PPIH PDZD9 NOL12 RABGGTB TJP1 TPST1 GRHL1 DDTL WDFY3 UBAC2 TTC9 CD96 PGGHG HHIPL2 FAM221B MCL1 C1D LGI4 MEAK7 TCTN3 CTRL CARMIL2 ZNF582 ZSCAN9 AIFM3 PCGF1 GTPBP8 ALDH1A3 SH2D3A GNAQ CA11 POLG2 WDR53 QTGAL STX6 SLC39A13 IL18BP RNF39 LMAN2 ITGB3 NUP155 SNRNP35 CCS ACCS HAPLN2 TBX21 RING1 MYOZ1 DTNBP1 CCDC88B CAV1 HRK GNL1 PTBP2 EIF2B4 OXSM EML3 NUDT2 MICA SERPINF2 ARMC10 PPARA OSBPL7 FSCN2 GFI1 RNF220 TSLIG2 TUT1 ZG16B APBB3 BEST1 DSTN BCS1L MDP1 CAMKK1 MIGA2 CSNK2A3 AMY2B U2AF1 TAF9B INTS6L NUDT14 SCML4 LETMD1 TMSB10 MGST3 GPD1L NSUN4 RNF167 ACSS2 RNASEH2B NR4A3 KIAA1671 RNF25 CRACR2B PNMA5 FNBP4 KLC4 SUPT4H1 MTMR12 NUDT18 RAB24 SLC23A1 KCNT1 ATP5IF1 SMURF2 CCDC148 SLC2A10 CDS2 SF3A3 TESMIN SPATA2L STK38L ADPRM PPIE ALKBH2 ANG TBC1D3C LPAR1 TAF1D C14orf93 MRPL52 SPSB3 SLCO4C1 NDUFAF7 LENG9 TMOD3 BEND3 SYPL1 TRIM11 RNF5 SFTPA2 POLE4 MIIP SRSF4 MSLN TKFC TEX55 GZF1 LNPK FBXW4 ZFP64 MUC1 RASAL3 POLR1D STX1A PPCDC PPP1R27 NIPA2 RPS17 PHYHD1 CD72 CTNNAL1 HMGN1 LLGL2 RTKN HIVEP1 PBX2 LARP1B CIAO3 ABCC1 TMEM258 YPEL3 CASTOR1 HNRNPL GLI4 TNS1 TLN2 SERPINA5 SLC29A2 DMAP1 RBM34 TAGLN3 OSBPL1A BTN2A2 G3BP2 ACER3 ASB3 MRPL53 ID1 PRSS50 ARHGAP15 SAMD3 SLC38A10 NR4A2 RASGRP2 HNRNPD HEMK1 ESYT2 MAP1B PDE4B AP2A1 ENGASE TAF4 CASP2 ODAD4 ALKBH6 PPP1R15A KDM1B NPIPB3 DUSP2 NUP62 TSPAN32 TARP MVP LUC7L3 ING4 RPF1 DPH3 AGBL2 ZNF586 GSDMB OGDH RPP25L IP6K2 RANBP2 PACSIN3 STMN3 HEG1 NOMO2 NUPR1 ERG28 ADM5 SAPCD1 RLN1 SEC31B RP2 FBN1 SLC12A6 THEM6 ST7 CLASRP GPR35 AKTIP DOP1B NGDN HDAC1 MRPL47 FXR1 CCDC66 RILPL2 FBXO25 SBK2 HIF1AN IER5 TIGD1 CDS1 BAX DNAJC24 IFT38 ANKS3 CDK11B KRTDAP RNF113A NECTIN1 WBP4 TTC33 FCHSD1 SNCG CKMT2 SRC VILL PSMA5 H2AX CYP51A1 ERICH3 IDE HSD17B4 ATOH7 ACIN1 CHMP4A SLFN5 MED15 ZNF324 RPS6KA3 COX6A1 ARL6IP4 NEIL2 DDB2 CTF1 DENND10 CD247 GPR61 CFAP74 KRAS FAM171A1 UBL4B ALAD NOXA1 DZIP1L UBALD2 CFDP1 MST1 OGFOD3 NDFIP1 DIS3L2 NDUFA10 CRK NFS1 SPNS3 IFI44 PTMS SLC25A25 RBMX2 SLC4A2 SIPA1L3 HKDC1 ARAP2 NNT POLR1G SH3BP1 DELE1 TNFRSF25 MYO18A S100A1 CC2D1B TFB1M CCNH C11orf65 AMN ANXA2R PHYHIP KANK1 PROCA1 MFHAS1 TGFBRAP1 ZNF217 C6orf136 APEX1 SYNGR3 ITM2C CATSPER2 LRRC56 TMEM14B SNX17 TRAPPC3 AGER PRPF38B TADA3 TRPM8 MYL6 MRPL57 BLTP3A LEMD2 PDE6B ACAP1 FHIP1B SKIC3 PRPS2 AP4S1 MDM4 SCAMP1 OXLD1 KCTD13 SGMS1 SLC37A3 ESRRB LDLRAP1 TMEM223 TMEM215 GNE ABCA7 BPNT1 FCRL6 DAZAP1 GALE DPM3 CD244 ZFYVE28 NRN1L P2RX4 C8G SMIM29 NUDT13 INO80B C18orf32 SORD TMEM59L CNPPD1 NFATC4 TXLNA ANKRD10 PLAAT1 ENSA PLK5 NIT2 ETAA1 TRMT112 MRPL33 PLEKHO1 ATP6V1G2 XCL2 PLXNA4 CRLF2 VANGL1 OAT ADHFE1 TIMM21 BLZF1 ZBTB2 THYN1 NCR3 TAF10 RECQL5 ATAD3B SLC30A4 PPP1R35 RDH14 CRIPT PARP10 CCDC57 CDKN1B FRA10AC1 TBXA2R OARD1 IRF9 SYPL2 ODF2L SOWAHC NAALAD2 PLA2G1B OXA1L ATPSCKMT SPEG TRIM63 SPAG4 APTX NT5C LMNTD2 PEX14 TRABD MEGF8 VWA7 LENG1 HHAT SIL1 CIRBP PAOX EXOSC8 ZNF398 CSNK1G1 NR3C1 PJVK TEX29 NEIL1 ACBD4 KCNK4 TMPRSS3 RBCK1 GFUS MRPS23 ADNP SMAD6 SLX9 SERAC1 TTLL6 NCOA6 UBC TMEM69 SRPK2 OXGR1 STAR HGS LIME1 SULT2B1 CLK1 UBE3C HIGD2A SH3BP2 PHC2 TMEM156 CLEC2D NAGS TBCD ARHGAP36 SCNN1D CCNL1 ZBTB17 RAB41 WHR1 HIF3A N4BP2L2 MKKS PHKG2 CHORDC1 SPACA9 SYNE4 PINX1 ARL17B DLGAP4 RBM19 TRAK2 HUNK FAM217B MAP7D3 DPY30 RUNX3 RTP5 INO80E REC8 SNRNP70 NEDD8 HAS2 TTL AMZ2 TLCD5 CBLN3 LILRA4 RBX1 ZNF593 UBXN1 PMEL TBL1X ERMAP GJB5 STX1B EDC4 TM9SF4 ARMH1 TOMM7 SPIRE1 PDCD4 TBP EVA1B SLC35D3 RCAN2 SPATA9 RPA2 ILKAP LPAR2 FUBP1 FHIT GTF2H4 CLDN5 GNPTG MED18 MDH1 CLIP4 SPRED1 ORMDL1 EIF3H KCNMB3 ERMARD PPM1N TLR9 PCNA LASP1 TMPRSS5 GLUD2 FXYD5 UBE2H RPP21 ECHDC3 ISG20 H3-3A HOXB6 COMMD4 CALU CHST3 RNFT2 NSMCE2 TPD52L2 TBC1D3B YWHAQ MAP1A RINL ZMYM5 JAK3 CUL7 PABPC1L CASP4 KLRK1 CYP27C1 GLIS3 FAM90A1 METTL3 MRPS14 ABT1 SART1 L3MBTL1 AMACR RORC LGR4 CDK3 MNMIP1 ANO7 ELMO3 MTRF1 CAPN12 NICN1 MED6 RBL1 AP1G2 CD79B AKAP8L CFAP141 CD40LG SGF29 SLC35G5 LAMTOR5 LAMB3 RBBP9 COPA CDKN1C WDR45B AHNAK DUSP28 SGK2 MSRA CACNA1F GPR39 POU5F2 PSME2 GOLGA8B AP4B1 PLIN2 SP140L CRLS1 DIO1 PABPN1 GLS2 ZFAND2B SAP30L AMT LZTFL1 PMCH ZMYND12 WASHC2A MTERF4 CIRSR SLC25A45 UPF3A CCDC12 SLFN12 CHD3 SNRPA SH3GL2 ST3GAL2 HUS1B UGT8 UCN2 CAPN3 NPPA DHX58 PPP3R2 GPR183 DNAJC12 RFX5 MAMDC4 CWC15 OSBP USP2 SLC38A12 ANKZF1 HNRNPC MYL5 CPT1A P2RX1 TNFRSF18 ZNF580 THUMPD2 NANP TMEM25 ARFGAP2 TLDC2 CDC37L1 OBSCN ERCC5 ATP5MC2 RASGEF1B KIF3B POLL INHA SLFN11 MRPS31 REM2 PTP4A3 RABGEF1 SNW1 GPN2 RAB17 C2orf68 ACADSB PFDN5 ARHGAP20 EFCC1 GMPR2 MPP3 SEMA3C PHF21A DYNLT4 TM6SF2 BCL7C GATAD2A TUBA3D LYG1 DRD4 TFAP2E CSNK1D POP5 PRMT5 KLHDC4 CREM CCNP EIF4A2 SDR39U1 TRPT1 HEATR5A DENND1C SLCO5A1 DAND5 KCNJ9 CD70 TTC32 MTIF3 PDCD5 ULK3 RUBCNL INTU RBM4 ARHGAP35 IK GSR NTN5 GNA12 STN1 COQ8B TRAF5 SYF2 NEK3 ARPC1A CCDC17 PNMA3 GRIN3B POLR1H ARID5A KCNJ5 RNF207 S100Z ANKRD13D CYP2R1 EIF4H NANOS3 NFKBID MYO15A TMEM39B RGS2 GJC2 EXD3 PPFIA4 MYO15B ATXN2L TP53INP2 IFI35 GDA PTGR2 GBX2 FXYD6 C2orf81 ALDH9A1 VARS2 TCEAL7 REP15 PXMP4 STT3B MRPL10 ATRIP DXO CARNS1 VAPB GNL2 PDCD10
